Paper: PMC3337220
Gene lists read by software from the paper's tables and supplementary files (Rummagene). Names were converted to human gene symbols, whatever the organism studied; row order is not kept.

Column: v1.xml-Table_1-Unnamed_0
Genes (44): ANKRD26, ANXA2, CAPZB, CCT3, CDC14B, CEP170, CEP290, CFAP45, COL6A1, DDX27, DISP3, DLST, EEF2, EIF2B1, ESR2, FBXO32, GAPDH, GDPD2, HLTF, HSP90B1, HSPA1B, HSPA4L, HSPA5, KATNBL1, KDM4C, LDHA, MCM8, MTRF1L, NT5E, OBSCN, PKM, PMS2, RBP2, RPL5, SMC3, SQSTM1, SSRP1, TPI1, TTLL7, TTN, YWHAG, YWHAZ, ZNF875, ZSCAN2
